Source: Rummagene, which extracts columns of genes from supplementary tables. Genes are given as human symbols even where the study used another organism, and not in the table's order.

Genes (11): BGLAP CCL2 COL1A1 CXCL1 CXCL8 IBSP IL6 SPARC SPP1 TNFRSF11B TNFSF11
Column: fcimb-06-00064.nxml--Target_gene
Caption: samples were assessed using a Nanodrop® (Thermo Scientific). All sample OD260/OD280 ratios were between **1**  Primer nucleotide sequence for each primer coupleCOL1A1SPARCSPP1IBSPBGLAPIL-1βIL-6TNF-αCCL2CXCL1CXCL8RANKLOPGHPRT-1

Paper: PMC4914565
